Source: Rummagene, which extracts columns of genes from supplementary tables. Genes are given as human symbols even where the study used another organism, and not in the table's order.

Genes (6): ACVR1, AKT1, EIF2AK2, NOD2, PKLR, SMAD6
Column: v1.xml-Table_2-Gene

Paper: PMC13535375
